Source: Rummagene, which extracts columns of genes from supplementary tables. Genes are given as human symbols even where the study used another organism, and not in the table's order.

Genes (10): MME, CD4, CD7, ANPEP, CD8A, CD2, CD9, CD6, CD5, CD14
Column: pone.0329685.s001.docx-1-CD1

Genes (8): C3, C2, C5, C6, C9, C4A, C7, C12orf57
Column: pone.0329685.s001.docx-1-C1

Paper: PMC12338774
